Paper: PMC8756427
Source: Rummagene, which extracts columns of genes from supplementary tables. Genes are given as human symbols even where the study used another organism, and not in the table's order.

Column: ol-23-02-13192.nxml--Gene_symbol
Caption: values ranging from 15-28 included IL-10, IL-6, IL-13 and CD86 (Figs. 8 and 9; **Table VII**)  Comparison of the median level of hub genes among various groups (N, I and K)Hub genesCCR1CCR7CD40LGCXCL9IL-6IL-10IL-13CD86MMP2
Genes (10): TYROBP, TWIST1, MMP2, IL6, CD276, S100A8, SNAI2, TGFB1, CD68, FCGR2B

Column: ol-23-02-13192.nxml--Unnamed_0
Genes (9): MMP2, CD86, IL13, IL10, CXCL9, CCR7, CD40LG, IL6, CCR1
